Paper: PMC7917117
Source: Rummagene, which extracts columns of genes from supplementary tables. Genes are given as human symbols even where the study used another organism, and not in the table's order.

Column: Data_Sheet_2.CSV--Transcription_Factor
Caption: was carried out and 1,316 transcriptional regulators (TRs) were ranked according to the p-value (**Supplementary Table 2**)  Click here for additional data file
Genes (1276): ING5, MXD1, HOXA13, MAFK, ZNF432, RBCK1, ZNF664, SNAPC2, ZNF114, HINFP, WDR5, HIC1, KAT2B, SSU72, ZNF429, MYF6, NCAPG, ZNF684, MAFB, ORC2, SAP30, GLI4, ATRX, ZNF782, NFKB2, SUZ12, SMARCE1, ZNF121, ZNF750, ALKBH3, ZBTB26, DMRT2, RCOR1, HIC2, CHD2, ZNF600, SOX4, CREB3, GAPDH, EGR1, MXD3, H3-3A, PRDM4, TCF7, ZNF143, SRPK1, SCML2, SALL4, ZNF398, KAT5, ZNF211, ZNF350, ZNF28, ATOH1, HDAC2, MCM3, MAX, ZNF132, SIX4, USF1, ZNF184, ZNF616, ZNF83, HOXA5, SNAI2, GTF3A, BRF2, GATA3, NIPBL, ZNF561, STAT3, CHD3, ZNF516, ZNF267, STAT2, ELK1, BMI1, RAX2, CREBL2, FOXD2, ZNF566, ZNF283, ZNF197, ZFP3, ZNF207, NFE2L2, ZNF736, FOXR2, SETD1A, ZNF552, HLTF, PHF8, SOX3, ZNF341, DDX5, TTF1, SMAD4, TIAM1, CDX1, TBXT, MCM5, ZMYND11, KLF10, ZNF287, KDM4A, BARX2, ZNF562, LCOR, TRRAP, RFX1, MTA2, NFATC3, ERCC6, JDP2, ZNF770, MDM2, PAX6, PYGO2, NONO, RARG, TFAP2A, ZNF224, THAP11, HES5, CALU, KLF9, VDR, ZNF730, IRF9, HHEX, NR4A2, GTF3C1, CREBBP, TERF2, RING1, ZFP57, STAG2, BDP1, CHD1, ZNF140, ZNF589, OTX2, PAX2, ZNF84, ZNF165, HOXB1, RUNX2, RBBP5, KLF3, PRDM6, CBX1, ZNF101, TCF4, ERCC3, ZNF335, ZNF180, WDHD1, ZNF33A, ZNF157, WIZ, MYOD1, GATAD1, HOXD1, ZNF35, SGF29, ELL2, SP1, TCF7L2, HIF1A, CSDE1, SND1, BRCA1, EBNA1BP2, ZNF557, IRAK4, MXI1, MEN1, ZBTB42, NSD2, ZNF671, KAT7, ZNF614, MYH11, ZNF547, L3MBTL4, ING2, ZNF880, ZNF708, ILK, HES4, NCOR2, ZNF623, GLIS3, SMARCA2, TFAP4, LHX3, MEIS1, PSIP1, EBF3, DNMT3A, KLF17, ZNF490, FERD3L, ZNF418, BRD7, LEO1, ZNF706, HOXC13, ZNF343, TBX3, ESR1, ARID3A, ZNF749, ZNF138, ELK4, RAC3, SREBF1, UBP1, PHF2, H2AX, PRDM12, BRPF3, IRF1, ZBTB18, APOBEC3B, ZNF395, MBD3L2, TSHZ1, MEF2A, PAF1, PRAME, ZNF680, ARID3B, ZNF407, AR, ZFP41, RYBP, NR2E3, KLF5, ZNF273, RFX7, ZBTB7B, KDM5A, DOT1L, E2F2, ZIC2, ZNF534, ZNF519, ZNF30, RUNX3, ZNF430, ZNF592, E2F6, JMJD6, HSF2, RBL2, HOXA6, ZNF740, ZNF549, ZEB2, MECP2, HOXB5, ZNF324, USF2, IL1B, ZNF217, ELF2, ETV1, SRCAP, ZBED4, HOXA10, RARA, CHAMP1, CDK7, RUNX1T1, MYBL2, ZNF596, SMARCC1, ZNF765, TCFL5, ZNF692, ZNF284, ZBTB2, ZNF250, PDX1, KLF8, IL1RN, SRSF3, MSX2, ZNF792, NFYC, BANP, NCAPG2, ZNF442, ZNF85, ZNF454, EGFR, TRIM25, ZNF808, ETS1, RXRA, ZNF610, ZNF181, CDCA2, POLB, ZNF266, ZNF92, CRY1, ZBTB7A, ATF6, BANF1, ZNF329, TBX21, ZNF331, ZNF496, CDX2, SMAD3, ZNF317, ZSCAN22, ICE2, MED1, CSNK2A1, CIC, ZFP42, POLR3D, KDM3A, HNF4A, FEV, DLX6, DPPA2, DDIT3, CEBPG, CDK6, ATF5, ETV4, CEBPD, ZNF169, ZNF501, RFX2, AFF4, SUPT20H, BCL11A, POLR2M, HDAC1, FOS, FOXK1, ZNF512, GRHL2, CBFA2T2, PBX2, CBFB, TERT, ZNF555, TOX4, MAFG, PCF11, ZSCAN20, CHRM2, FOXP1, ZNF502, TEAD2, E2F7, ZNF25, POLR3G, ZXDC, HMGN1, FANCD2, STAT5B, GRHL3, RNF2, BCL11B, SMC1A, ZNF417, SP4, ZNF235, ZNF280A, SP3, HNF4G, PCGF5, ZNF790, ZNF260, ZSCAN5A, GREB1, DLX2, TEAD4, CEBPA, ZNF423, KDM4B, ESCO2, ZNF506, ZBTB1, CCNT2, BACC1, ZBTB4, ZNF81, HOXB13, ZNF8, ZNF582, ZNF543, ZNF529, ZFP28, ZNF563, ZNF567, JUN, TET2, ZNF682, BTAF1, ZNF263, E2F8, ZNF12, MEF2C, ZNF667, E2F4, ORC1, TP63, CTBP2, GATAD2B, ZIK1, CTBP1, CTCF, ZKSCAN3, ZNF468, BMAL1, TBL1X, USP7, ID3, MEF2B, ZFP82, FEZF1, ZNF69, PPARA, ZNF891, HAND1, CD74, ZSCAN16, ZNF564, BACH2, ZBTB39, HESX1, H3-3B, GMEB2, SMARCC2, PLAG1, ZNF823, HOXB6, ZNF100, NR1I2, BCL6, KCMF1, ZBTB17, TAF15, HOXC11, ZKSCAN8, GTF2E2, PSMA7, ELF4, ZNF44, DNMT1, CIITA, ATF7IP, ZFHX3, ZFP69B, REPIN1, ZNF784, LIN9, DLX4, RELA, MAML3, PGBD5, TERF1, ZNF440, LMNB1, WRNIP1, ZBTB12, KDM5B, ASH1L, REST, SP140, ZNF786, ZNF337, TFDP2, SFMBT1, ZNF805, HMG20A, MEF2D, ADNP, NFAT5, RBAK, HNF1B, STAG1, MTF1, NR4A1, PRDM11, ZNF175, OGA, KLF7, HNF1A, TFDP1, TCF12, CCND2, LMNA, MBD4, ZNF214, ZNF615, SATB1, ZNF354B, CTCFL, EPC1, ZBTB48, SON, LHX6, ZC3H8, H2AZ1, ZNF318, FLI1, ZNF257, SMARCA4, HDAC4, ZNF16, CD59, CTRL, GTF3C2, ARNT, PROX1, BATF3, ZNF485, AGO1, MBD2, DEAF1, SUMO2, FOXJ2, IRX3, ZNF141, IRF5, TFAP2C, CDKN1B, ZNF18, ZNF75A, ELF3, ZNF626, PALB2, HOXB2, ETV6, PTTG1, VEZF1, ZNF135, CUX1, ZNF618, IRF4, ZNF800, ZNF518A, ZNF33B, YAP1, SOX11, NEUROD2, ARID2, ZNF783, KMT2B, NR1D1, DKK1, HOXA2, HOXD13, ZNF573, PBX3, PML, CDC5L, ZNF799, NFATC1, TBP, HOXA4, DRAP1, MZF1, MEIS3, ZNF48, SMARCA1, NR5A2, SNAI1, OTX1, RORA, ASCL1, ZNF565, MSC, ATF3, ETV7, ZNF460, BRD3, ZNF239, BRD4, FOXF1, ZNF548, HSF4, MRE11, ZBTB14, EWSR1, MAFF, SNAPC5, FUS, PRPF4, SSRP1, IRF8, PPARD, DR1, ZNF320, TFEB, ZNF391, FOXO1, SOX2, ATF2, ZNF449, TCF21, ZNF528, FOXM1, ZNF785, ZNF525, CREB1, MYOG, EGR2, TGIF1, ZNF438, GATA6, ZSCAN31, IKZF2, INSM2, HBP1, HOXB7, ZNF776, AGO2, ZNF280D, SRPK2, ZNF439, NEUROG2, MBTD1, ZFP37, ZNF124, TOP2B, ELF5, KDM5C, NFKBIA, MIER1, DICER1, PHF20, HMGN3, MAF, E2F5, CBX4, SPIB, ZBTB10, HOXC8, GZF1, ZBED1, OLFM2, ZEB1, ZNF585B, ZNF674, ARID1B, ZNF26, OVOL3, MYB, NKRF, ZNF322, ARNT2, CHD4, FOXC1, HNRNPLL, ZNF486, MYBL1, SOX10, POLR3GL, ERF, SETDB1, ZNF362, FOXP3, GTF2I, RPE, TOE1, DNMT3B, ZNF530, FOXG1, ETV5, GFI1B, PPARG, TSC22D4, THAP1, ZNF76, ZNF382, ZSCAN23, SMAD5, AUTS2, SNRNP70, PAX8, TP53, ICE1, GLI2, DROSHA, BCLAF1, POU3F2, HAP1, EMX1, IRF3, MLLT3, NFKB1, ZNF134, ZNF45, ZNF2, BCAT1, SREBF2, ZNF774, NR3C1, ESRRA, H1-5, CENPC, PRDM9, HOXD4, L3MBTL2, AEBP2, ZMYND8, SCRT2, ZNF222, CENPT, NKX2-5, ZNF37A, ZNF414, FOXP2, RPA1, HOXA1, KDM2B, EPO, ZNF654, BARX1, ZNF737, USP49, NME2, NRF1, CTNNB1, NR1H2, ZNF705G, ZNF34, PITX1, TET3, KLF12, HIRA, KAT8, COIL, SOX13, PTPN11, ZNF441, HES7, ZSCAN2, GLIS2, RLF, HSF1, EOMES, BMAL2, KDM1A, ZNF597, RBL1, ZNF41, ADNP2, ZBTB16, RUNX1, TEAD1, NFIB, ZNF274, DCP1A, SF1, ZNF334, ZC3H11A, ZNF300, HOXD11, TRPS1, ZNF585A, CNOT3, NFYA, FOSL1, ZKSCAN2, E2F3, ELF1, CREB3L1, ARRB1, ETS2, EGR3, SMC4, ZNF282, ZNF669, MYCN, GCSAM, NFIA, SP7, HOXD9, IRF2, ZNF480, MED12, ZNF492, ZBTB8A, ZNF433, ZNF236, EHMT2, SPIN1, HOXC9, FOXF2, ZNF366, ZNF383, RAD51, DDX20, KLF1, DUX4, STAT1, RAD21, HES2, GPS2, SMARCA5, ID1, ZNF445, PATZ1, CBX7, TAF3, TOP1, GTF2B, SLC22A2, ZFP90, PKNOX1, FOXA2, LHX5, JUND, CREB3L2, DBP, NFATC4, SETX, ZNF711, LOXL1, FOSL2, ASCL2, BACH1, ZNF550, ZNF205, HDAC3, NKX2-1, NR3C2, SIN3A, IRX5, KLF16, GLYR1, LYL1, WT1, ZNF324B, ZNF777, PMEL, PAX5, MBD3, ZNF641, TBL1XR1, BRD2, UBE2I, GLI3, EHF, SPDEF, DMRT1, ZNF182, XRCC4, ZNF764, RBBP4, ASXL1, HMBOX1, SIRT3, YBX1, TTF2, BRF1, KAT2A, NKX3-1, CLOCK, FOXQ1, PRDM14, CCNT1, ZNF558, ZNF75D, ZNF879, CCR5, CASP8AP2, HOXA7, RELB, SFPQ, LDB1, EZH1, TRIM28, MTA3, NHLH1, ZNF384, STAT4, PGR, RPA2, MEIS2, ZNF74, ZNF22, SMAD1, PIAS1, ZNF580, PRKDC, FOXA1, ZNF24, ZNF354C, FOXO4, ZNF649, EZH2, CBX3, GLI1, NKX2-3, HCFC1, ZNF484, HNRNPL, ZNF431, HOXB8, TARDBP, BTF3, ZXDB, MYF5, PAX3, ATF1, ZNF695, CARM1, NFRKB, ZNF248, HOXA9, CDK8, ZNF467, ZNF584, EGLN2, NR0B2, NCOR1, PRDM1, IGF1R, FOXK2, MBOAT4, E2F1, DDX11, KLF11, ERG, NUP98, SNAPC4, ERCC2, JMJD1C, SMARCB1, ZNF639, ZNF394, ZNF768, STAT6, XBP1, NELFA, ATF7, CDK12, TAT, KDM6B, ZNF789, FOXD3, ZNF19, TAF1, NCOA1, COPS2, ELK3, TDRD3, CAMTA2, TRIM22, ZNF697, PBX1, SMC3, ZNF479, LMX1B, POU2F2, CAMTA1, OGT, SMAD2, ZNF513, ZNF701, NEUROG3, MAP1LC3A, MAP2K1, SOX9, HEY1, ZNF483, NPAT, GTF2A2, GLIS1, CBX5, DPF1, ZNF254, ZNF223, LMO1, FOXH1, NELFE, TP73, ZFP64, ZKSCAN5, POLR2H, ZNF586, SRC, ZNF662, CBX6, ZNF644, SKI, GABPA, CBFA2T3, ZNF285, KDM1B, MLLT1, LEF1, LHX4, CBX8, MCM7, ZNF410, ZNF425, ZNF133, NBN, ZFX, DDX21, SUMO1, ZFP14, NCOA3, CBX2, PIAS4, INTS11, RAG1, MIXL1, NR1H3, ZNF875, ZNF766, HLF, ZFAT, CDK2, HDAC6, KMT2A, HP1BP3, ID2, CEBPZ, EP400, DIDO1, ZBTB40, INO80, EPAS1, BPTF, HEXIM1, ZNF93, ZNF419, BHLHE40, ZNF302, ZNF570, ZNF627, EPOP, ASH2L, HJURP, CDK9, SUPT5H, KMT2D, CHD5, NFE2L1, PRDM2, SIRT6, GTF2F1, GATA1, ZNF714, EVX1, UHRF2, IKZF1, TLE3, ZIM2, TFAM, ZNF189, ZNF71, GMEB1, POLR3A, INTS3, ZNF687, STAT5A, ARID1A, BARHL1, BRD1, BCOR, ZNF346, NR2F6, TRIM24, CEBPE, ZNF202, ALX4, SVIL, ZNF595, RBPJ, GATA4, SNAPC1, CREB3L4, ZNF620, HOXB4, HECTD1, NKX2-2, ZNF136, RAG2, ZIM3, HEYL, AHR, IRAK1, LMTK3, TGIF2, ELL, ISL2, PARP1, ISL1, RXRG, NOTCH1, ID4, ZNF281, GATA2, NFE2L3, ZMIZ1, ZNF10, AFF1, NFYB, ZSCAN5B, MITF, HOXA11, ZNF716, HOXC6, PCGF2, ATF4, ZNF611, ZFP69, ZNF837, PHF6, ZNF311, TRAF7, CHD7, ZNF3, ZBTB49, ZMYM3, DPF2, CEBPB, ZNF613, ZNF675, ZNF17, RUVBL1, HIVEP3, F2RL1, BAHD1, POU2F1, SIX2, ZSCAN29, IRX2, PITX3, ZNF778, KLF4, TAF7, ZNF264, SIX1, ZKSCAN1, CASZ1, PRDM10, MYC, SRF, GRHL1, PCGF6, HMGA1, MEOX2, ZNF154, DLX1, ZNF7, DYRK1A, ZNF793, ZNF860, LMO2, PLRG1, JAZF1, GCG, ZNF90, MAPK1, TCF7L1, ZBTB11, ZNF791, RB1, TFCP2, THAP4, MNT, BATF, ZNF681, KLF15, DEK, CHAT, ZNF780A, ZNF488, ZNF212, MYNN, RBP2, SPI1, ZNF540, REL, PPARGC1A, POU5F1, HIVEP1, RFX5, CREM, KDM4C, HDGF, NR2C2, HES1, MAZ, EBF1, BHLHE41, SMN1, NKX2-8, ZNF619, KLF13, UBTF, OVOL2, SCRT1, ZNF527, TLX1, EMSY, SOX15, CD34, AHCTF1, NFIC, NFE2, TAL1, NFIL3, ZFP1, NANOG, NR2F1, TFE3, ZNF292, FOXO3, KLF6, BBX, PCGF1, LARP7, NR2F2, YBX3, TBX5, ZNF574, ZBTB33, ZNF587, ZNF146, MECOM, ZNF333, EED, WWTR1, YY1, MSX1, ZNF605, BCL3, SIX5, ZFP2, ZNF354A, ZZZ3, ZNF554, ZNF571, CGGBP1, XRN2, HDAC8, ZNF436, ZBTB6, LRWD1, LHX2, GUCY1B1, SP2, ZNF304, ZNF816, CAVIN1, JARID2, ZNF707, IKZF5, ZNF846, ZNF225, OSR2, ZNF581, NEUROD1, CHD8, POLR2B, DAXX, JUNB, NKX6-1, BRD9
